Source: Rummagene, which extracts columns of genes from supplementary tables. Genes are given as human symbols even where the study used another organism, and not in the table's order.

Genes (6): GAPDH IL10 TLR1 TLR2 TLR3 TLR4
Column: nihms750722.nxml--Gene
Caption: used to amplify target genes by real time qRT-PCR using primers at 300 nM [**Table 3**]  PRIMERS FOR REAL TIME qRT-PCRTNF-αIL-10TLR1TLR2TLR3TLR4GAPDH

Paper: PMC4929021
